Paper: PMC12841148
Source: Rummagene, which extracts columns of genes from supplementary tables. Genes are given as human symbols even where the study used another organism, and not in the table's order.

Column: ijms-27-00656.nxml-Table_1-Gene
Genes (15): ASXL1 BRAF CBL CEBPA ETV6 FLT3 IDH1 JAK2 MPL SETBP1 TET2 TP53 U2AF1 WT1 ZRSR2

Column: ijms-27-00656.nxml-Table_1-Gene_1
Genes (15): ABL1 CALR CSF3R DNMT3A EZH2 HRAS IDH2 KIT KRAS NPM1 NRAS PTPN11 RUNX1 SF3B1 SRSF2
